Gene lists read by software from the paper's tables and supplementary files (Rummagene). Names were converted to human gene symbols, whatever the organism studied; row order is not kept.

Genes (11): ABCG8, ANKRD34C, CALHM1, CIDEA, CREB3L3, CTXN3, FAM163A, GAPDH, KLK5, MGMT, MYADML2
Column: main.nxml-Table_1-Unnamed_0

Paper: PMC10825237
